Paper: PMC7616500
Source: Rummagene, which extracts columns of genes from supplementary tables. Genes are given as human symbols even where the study used another organism, and not in the table's order.

Column: EMS193945-supplement-Table_S1.xlsx-marker_genes-gene
Genes (52): C1QA CAMP CCL21 CD79B CITED1 CLEC10A CLEC1B COL10A1 COL20A1 F10 FGF8 GCG GDF5 GJB6 HBB HBE1 HOXC5 IGFBP7 IHH IL7R ISL1 KCNJ8 KLF2 KLRC1 KRT4 MFAP5 MLANA MPZ MYH3 MYL3 MYOD1 MYOG PAX3 PAX7 PAX9 PLVAP PRAC1 PRG4 PRND PRRX1 PRTN3 RDH10 S100A12 SCX SST STMN2 THBS2 TNMD TPSB2 TSPO2 TWIST2 UCMA

Column: EMS193945-supplement-Table_S1.xlsx-Mesenchymal_top50-gene_name
Genes (23): ADRB3 AKR1B10 BICDL1 CCDC73 CDH9 ENTPD3 FOXF1 GATA2 HELT HTR2B KLK5 KLK8 LGALS2 LRRN4 PAGE4 RXFP2 SERPINE3 TCF21 TMEM151A TMEM235 UPK3B VWC2 WT1

Column: EMS193945-supplement-Table_S1.xlsx-Mesenchymal_top50-gene_name_1
Genes (38): ADAMTS6 AMOT BRICD5 C1orf54 COX7C DICER1 FGF8 GNG3 GSC H2BC21 HBZ HOXC10 HOXC9 HSPA6 IGDCC3 ISG15 LMO1 MECOM MEIS1 MEIS2 MEOX1 MGAT4C MPPED2 NEFL NEFM PAX1 PBX1 PKDCC RNF175 RSPO4 SCUBE3 SCX SHISA3 SHOX2 SPOCK3 SULT1C2 SYT4 TSHZ2

Column: EMS193945-supplement-Table_S1.xlsx-Mesenchymal_top50-gene_name_2
Genes (44): ACTG1 ADAMTS18 AMOT ATP6V0C BACH2 BSCL2 C11orf98 CDK2AP1 COX16 CRABP1 CSRP2 EBF2 EEF1G EFNB2 EVL GABARAP GSTM1 GSTM2 H2BC12 LOC102724023 MRPS24 MTG1 NBPF26 NGRN OSR1 PAM16 PITX1 PLSCR3 RBM4 RELB RNASEK RSPO3 SARNP SEPTIN5 SFRP1 TMEFF1 TMEM35B TNFSF9 TRAPPC5 U2AF1 UBE2V1 UCHL1 WBP1 ZNF862

Column: EMS193945-supplement-Table_S1.xlsx-Mesenchymal_top50-gene_name_3
Genes (19): C1orf87 CA12 CACNA1E CITED1 HEPACAM HEPN1 HOPX KCNIP4 NRG3 OLIG3 PGBDF PLSCR5 PMEL RASD2 RERGL SH2D4B SLC15A1 SLC17A6 ZIC3

Column: EMS193945-supplement-Table_S1.xlsx-Mesenchymal_top50-gene_name_4
Genes (36): BFSP2 C12orf56 CD5 CFAP299 CPA6 CRISP2 DACH2 EVX1 FOXF2 FOXQ1 GAD1 GLRA2 GPR12 IGSF21 INSM1 LHB LHX8 LY6G6F-LY6G6D NKX2-5 NPTX1 NRSN1 ODAM ONECUT2 PMFBP1 PRAC1 PRAC2 RASGRP1 RGS13 SAXO1 SFTPA2 SLC27A6 SLC7A9 ST6GALNAC3 SYNPR UBE2QL1 UNC93A

Column: EMS193945-supplement-Table_S1.xlsx-Mesenchymal_top50-gene_name_5
Genes (15): ACOT6 ATP12A CCDC81 CYSLTR2 DKK4 ECEL1 FRG2C ISL1 ISL2 MCHR2 ODAM OR10G4 OR5BS1 OR8D4 OR8S1

Column: EMS193945-supplement-Table_S1.xlsx-Mesenchymal_top50-gene_name_6
Genes (39): BUB1 C1orf87 CCNA1 CCNB1 CCNB2 CDC20 CDCA8 CDKN3 CENPA CENPE DLGAP5 EVX2 HMMR HOXA13 HOXB13 HOXD11 HOXD12 HOXD13 KIF18A KIF20A KIF2C KIF4A LRAT LRRC38 MSX1 NEK2 NMU NUF2 OPRK1 PIF1 PLK1 PRAC1 PRAC2 SMKR1 TACC3 TPX2 TROAP TTK WNT16

Column: EMS193945-supplement-Table_S1.xlsx-Mesenchymal_top50-gene_name_8
Genes (43): CCK CDCA2 DACH1 DBX2 DLX5 H1-1 H1-4 H1-5 H2AC12 H2AC13 H2AC14 H2AC16 H2AC17 H2AC21 H2AC4 H2BC13 H2BC14 H2BC3 H3C11 H3C12 H3C2 H3C3 H3C7 H3C8 H4C1 H4C2 H4C4 H4C6 HOXA13 LHX2 LHX9 LRAT LY6G6D LY6G6F-LY6G6D MAOA MSX1 MSX2 MYCN RNASEH2A SP9 TFAP2A TFAP2B VAV3

Column: EMS193945-supplement-Table_S1.xlsx-Osteochondral_top50-gene_name_1
Genes (17): ASPNAT CFAP95 CLDN10 CLIC6 CTLA4 DPRX FZD9 INSL5 KRT81 LAMB3 MMP10 POMC ROPN1 SLPI SOWAHA TSGA10IP TTLL10

Column: EMS193945-supplement-Table_S1.xlsx-Osteochondral_top50-gene_name_2
Genes (47): ADGRG1 AMTN AP1S3 BARX1 BMX CER1 CGA CHI3L1 CHRDL2 CHST9 DENND3 DMRTA1 EPS8L2 FOXC1 GALNT15 GDF5 GDF6 GLIS1 GMDS GNG3 HHIP HS3ST1 HS3ST3A1 IL11 KCNJ6 LGI1 LPL LRRC38 MEDAG NDNF NOG PCSK1N PIR PPP4R4 PTHLH RIPK4 SCML4 SHISA9 SMIM32 SMOC1 STMN4 SYNM TBX21 TNFRSF12A USH1C WFDC2 WNT4

Column: EMS193945-supplement-Table_S1.xlsx-Osteochondral_top50-gene_name_3
Genes (35): ALDOB ANGPTL7 ANO3 ATP6V0A4 C6 CNMD COL2A1 COL9A1 DUSP9 EPYC FZD9 GAL3ST1 GCNT1 HABP2 IHH JDP2 KLF15 LRRN2 MATN4 MIA NOG PAPSS2 PMP2 RASGEF1B RBPJL RPE65 SCIN SORBS2 SOX6 SOX9 SPSB4 SPX WFDC2 WWP2 ZSWIM2

Column: EMS193945-supplement-Table_S1.xlsx-Osteochondral_top50-gene_name_4
Genes (50): ACAN B3GNT7 C1QTNF3 CA9 CHAD CHADL CNMD COL11A2 COL2A1 COL9A1 COMP COXFA4L2 CSGALNACT1 CTHRC1 DLK1 DUSP2 ECRG4 EDIL3 ENHO EPYC EXTL1 FABP7 FBLN7 FGFBP2 FMOD FOXA3 HAPLN1 ITGA10 LOXL4 MATN1 MATN3 MATN4 MCOLN2 MIA PAPSS2 PRELP RBP4 S100A1 S100B SCUBE2 SFRP5 SNORC SUSD5 TNFRSF11B TRPV4 UCMA WSCD2 WWP2 XYLT1 ZNF385B

Column: EMS193945-supplement-Table_S1.xlsx-Osteochondral_top50-gene_name_5
Genes (36): ACAN ALDOB AQP6 C2orf72 CCN6 CDHR2 CHAD CLEC3A CNMD COL11A2 COL9A1 CTXND1 EPYC EXTL1 FGFBP2 FGFR3 FOXA3 HAPLN1 HR IHH KCNA2 MATN1 MATN3 MATN4 PMP2 PRSS54 RAMP1 RBP4 RHBDL2 S100A1 SLC13A5 SLC22A8 SMIM31 SNORC TRIM67 ZNF385B

Column: EMS193945-supplement-Table_S1.xlsx-Osteochondral_top50-gene_name_6
Genes (7): CLEC3A DMP1 IHH LBHD2 OSTN PANX3 SERPINA1

Column: EMS193945-supplement-Table_S1.xlsx-Osteochondral_top50-gene_name_7
Genes (35): ANGPTL6 CD177 CD79B CILP2 COL14A1 COL8A1 COL8A2 CPNE6 CYS1 DLX5 DLX6 DPEP1 DRD1 FAM180B FHAD1 FRMD7 GFAP HSD11B1 ITGBL1 KCNJ15 LTBP2 LTC4S MMP13 MMP9 NPNT NPY1R OMD PAPPA2 PODNL1 PROK2 PRPH RFPL4B SLC44A4 THBS2 XG

Column: EMS193945-supplement-Table_S1.xlsx-Osteochondral_top50-gene_name_8
Genes (8): IBSP IFITM5 OMD PANX3 SLC36A2 SMPD3 SOST SP7

Column: EMS193945-supplement-Table_S1.xlsx-Osteochondral_top50-gene_name_9
Genes (24): ADIRF ADTRP ANO1 BTC C10orf105 CAPS DEFB1 EREG FAM131C FAM180A GJA3 GPER1 HHIPL2 KRT16 KRT75 MYO7B PPP4R4 PRG4 PROC PTGER1 S100A3 SPRR2D TNFSF18 VSIG10L2

Column: EMS193945-supplement-Table_S1.xlsx-Tendon_top50-gene_name_2
Genes (14): BPIFA2 CLVS2 CSAG3 FGF14 FGF5 GCG HEPACAM KERA KRT12 NPFFR2 PIK3C2G SPINK6 THBS4 TNMD

Column: EMS193945-supplement-Table_S1.xlsx-Skeletal_msucle_top50-gene_name
Genes (28): ACADL AKAP4 C1orf94 CHRNA9 CREG2 DBX1 FGF9 GBX2 KLHL14 LBX1 LEFTY1 LIM2 LRRC30 MSC MYADML2 MYF5 PAX3 PGA5 PITX2 PRL PTPRQ RAPSN RGS4 RGS7 TNNT1 TUBA4B UCN3 VMO1

Column: EMS193945-supplement-Table_S1.xlsx-Skeletal_msucle_top50-gene_name_1
Genes (49): ADAMTS8 AKR1B1 C1QTNF3 CCNE1 CD82 CDH15 CHODL CHRNA1 CLCN5 DAG1 ECHDC2 EDN3 FGFR4 HES4 HEY1 HEYL ITGA7 ITIH5 JSRP1 KCNE5 MATN2 MSC MSTN MTUS2 MYF5 MYF6 MYH13 NECTIN1 NKAIN4 NPPC NPY NTN4 NTN5 PAX7 PDGFA PDLIM3 PITX3 PLXNA2 POPDC3 RACK1 RAPSN RBFOX1 SGCA SPARCL1 SPATS2L SYTL2 TAGLN2 TSPAN12 VGLL2

Column: EMS193945-supplement-Table_S1.xlsx-Skeletal_msucle_top50-gene_name_2
Genes (9): EN2 KRT31 KRT33B KRT34 KRT36 KRTAP3-2 KRTAP4-1 NRAP THEM5

Column: EMS193945-supplement-Table_S1.xlsx-Skeletal_msucle_top50-gene_name_3
Genes (15): ALPK2 CHRNG DMRTA2 GJD2 MRLN MYMK MYOG MYPN SHD SPAG6 SYNPO2L TRIM55 TTN UNC45B UTS2R

Column: EMS193945-supplement-Table_S1.xlsx-Skeletal_msucle_top50-gene_name_4
Genes (42): ADGRA1 ASB2 ATP2A1 ATP2C2 C1orf105 CASS4 CELA2B CHRND COBL CRACR2B DLL1 DOK7 EN2 FITM1 FNDC5 ITGB6 KCNF1 KIF19 KRT31 KRT33B KRT39 KRT40 KRTAP3-2 MYMX MYOG MYPN NEU4 P2RX6 PLEKHD1 RBM24 RGR SEPTIN4 SHD SLC15A3 SLC25A34 STAC3 TNFSF13B TNNT2 TSPAN33 UGT2B7 VGLL2 XAGE1B

Column: EMS193945-supplement-Table_S1.xlsx-Skeletal_msucle_top50-gene_name_5
Genes (32): ABLIM3 ANKRD1 ARX ASB5 CACNA1S CASQ2 CAV3 CEACAM16 COX6A2 EPCIP GJD2 GJD4 HJV HSPB3 IL17B MYBPH MYH7 MYOM3 MYOT NMRK2 ROS1 SMYD1 SYNPO2L SYPL2 TRDN TRIM54 TRIM55 TTN UNC45B UTS2R XIRP1 XIRP2

Column: EMS193945-supplement-Table_S1.xlsx-Skeletal_msucle_top50-gene_name_6
Genes (45): ACTA1 ACTN2 APOBEC2 ATP1B4 C1orf105 CACNG1 CALML6 CAV3 CKM COBL COX6A2 CSRP3 DHRS7C FBP2 HJV HSPB3 IL17B KLHL41 LDB3 LMOD3 LRRC39 MB MRLN MYBPC1 MYBPH MYH8 MYL1 MYL11 MYL2 MYL4 MYL5 MYOT MYOZ2 NMRK2 PRR32 SLN SRPK3 STAC3 TCAP TNNC1 TNNC2 TNNI2 TNNT2 TRDN UNC45B

Column: EMS193945-supplement-Table_S1.xlsx-Fibroblast_top50-gene_name
Genes (49): ABCA9 ACVRL1 ADH1A ADH1B ADH1C APOD CALCRL CAPN6 CNTFR COL1A1 COL3A1 COL6A2 COL6A3 DCN DLK1 EDA EGFL6 FAP FILIP1 IGF1 IGFBP6 ITM2A KCNMB2 LGALS3BP LPCAT2 LY6H MATN2 NGFR NIBAN1 NPTX2 NTM NUPR1 OGN PDE1A PLAC9 PLAT PLPP3 PLPPR5 PLXNC1 PPP1R14A PROCR SCN7A SPARCL1 SPRY1 SRPX STC2 TFPI THY1 TMEFF2

Column: EMS193945-supplement-Table_S1.xlsx-Fibroblast_top50-gene_name_1
Genes (43): ADH7 ANGPT1 ARHGAP28 ASB4 C2orf80 CBLN4 CCDC68 CEMIP CH25H CLEC4G CPNE4 CR1 FAS GRM3 HOXC5 HTR2A KCNJ3 MAP6D1 MME NPR3 NSG2 NTN1 OSR1 PAX1 PLPPR1 PRDM6 PTGER3 PTPRR RAB27B RALYL RFX4 RIT2 SHOX2 STMN2 STOML3 STRIT1 TBX2 TRAPPC3L UGT3A1 WIF1 WNT2 WNT2B ZPLD1

Column: EMS193945-supplement-Table_S1.xlsx-Fibroblast_top50-gene_name_2
Genes (47): ABCA8 ADAMTS2 ADAMTSL4 ADCYAP1 AGT ASPN C1QTNF12 CA4 CD34 CHRM2 CLU CNTNAP4 COL14A1 COL6A6 COLEC12 DCLK1 DPT ENTPD2 F10 FABP3 FNDC1 FST GALNT16 GPX3 HPGD HSPB6 IGFBP6 KCNJ8 KIAA0408 MFAP5 MGP MMP23B MRGPRF NTRK2 NUPR1 PI15 PI16 PLAC9 RASSF2 SCARA5 SLC7A10 SLCO6A1 SOD3 TMEM26 TNXB WFIKKN2 WNT2B

Column: EMS193945-supplement-Table_S1.xlsx-Fibroblast_top50-gene_name_3
Genes (11): ANKRD30B EPHA8 FEZF2 GAP43 HOXC5 LAMB4 NRN1 PROX1 SPINK4 TMEM158 ZIC1

Column: EMS193945-supplement-Table_S1.xlsx-Fibroblast_top50-gene_name_4
Genes (13): AADACL2 ACKR4 ADAMTSL5 CD2 CLEC2B F10 FAM107A FOXQ1 IL6 MCIDAS NME8 OR7D2 PTGER3

Column: EMS193945-supplement-Table_S1.xlsx-Fibroblast_top50-gene_name_5
Genes (45): ADAM22 ADGRV1 AKAP6 APCDD1 C1QTNF7 C7 CCBE1 CCL2 CLDN11 CORIN CPXM2 CXCL1 CXCL14 CXCL2 CXCL3 DKK1 ECM1 EMX2 EXPH5 F13A1 FABP7 GREM2 GRIA4 HS3ST6 IGSF10 IL12RB2 IRX1 IRX2 ISM1 ITGA8 MGLL MYO3B PARP9 PCSK2 PCSK9 PDE7B PPP1R14C RSPO1 SP5 SULT1B1 SYNPO2 TCERG1L TFPI2 TNFRSF19 TWIST2

Column: EMS193945-supplement-Table_S1.xlsx-Fibroblast_top50-gene_name_6
Genes (11): ABCC8 CCDC102B CHRNB3 CXCL13 F5 FOXS1 GUCY1A1 PCSK1 SLC30A3 TNN UGT2A1

Column: EMS193945-supplement-Table_S1.xlsx-Fibroblast_top50-gene_name_7
Genes (17): ACTG2 AOC3 CASQ2 FHL5 GABBR2 HES5 HIGD1B MYH11 MYOCD OR51E1 OR51E2 PLA2G5 PLN REN RGL3 S1PR5 SLC38A11

Column: EMS193945-supplement-Table_S1.xlsx-Fibroblast_top50-gene_name_8
Genes (45): ABCC9 ADAMTS4 ADCYAP1R1 ADORA2B ADRA2B ANGPT2 AOC3 ARHGDIB CALHM5 CCDC102B CCL8 CCR10 CD163L1 COX4I2 COXFA4L2 DCLK3 FABP4 FAM162B FAM241A FHL5 GJA5 GUCY1A1 GUCY1A2 HIGD1B HTR1F IGFBP7 ITGA1 KCNAB1 KCNJ8 KCNMB1 LAMC3 LMOD1 MT1A MYH11 PDLIM1 PPARG PTGDR RASL12 REM1 RGS5 SEMA5B SLC16A12 STEAP4 TMEM74B TRPC6

Column: EMS193945-supplement-Table_S1.xlsx-Fibroblast_top50-gene_name_9
Genes (10): ALLC FGF19 FOXL1 FOXS1 KLK7 MLN P2RY14 PI16 SPATS1 XKR7

Column: EMS193945-supplement-Table_S1.xlsx-Neural_top50-gene_name
Genes (18): CELF3 CHGA CRYGC DBH DDC DRGX INA PHOX2A PHOX2B PRLHR RHBG RPH3A SCG3 SLC18A3 SMIM18 SST TLX2 TTC9B

Column: EMS193945-supplement-Table_S1.xlsx-Neural_top50-gene_name_1
Genes (35): ALDH1A3 CDH19 CDH6 COL20A1 DLX1 DLX2 EDNRB EGFL8 ERBB3 FOXD3 GJB1 GPR17 HOXB8 HOXB9 INSC L1CAM LGI4 MMP17 MPZ MUC7 OXTR PHACTR3 PRSS56 PTPRZ1 ROPN1B SERPINA3 SLC18A1 SLC35F1 SLITRK2 SMIM35 SOX10 SOX2 SSUH2 ST6GALNAC2 TTR

Column: EMS193945-supplement-Table_S1.xlsx-Neural_top50-gene_name_2
Genes (46): AHR ALOX15 APOA1 ARHGAP15 ART3 AZGP1 CDH19 CHL1 CLDN14 CTXND1 DHH DLX1 EDNRB FGL2 FOXD3 GASK1B GFRA3 GJC3 GRIK3 INSC KLK6 L1CAM LAMP5 LGI4 LMTK1 MAG MAL MMP15 MPZ NTRK3 OLFML2A PAQR6 PLAAT3 PMP2 PPP1R1C PRIMA1 RELN SEC14L5 SLC15A3 SLC35F1 SLITRK2 SOX10 TMEM132B TRPM3 UGT8 XKR4

Column: EMS193945-supplement-Table_S1.xlsx-Neural_top50-gene_name_3
Genes (23): ACSBG1 ATP10B AZGP1 BCAN COL20A1 DGKB FOXD3 GMNC GPR17 GPR83 HKDC1 KCNC2 MMP17 MUC7 NKX2-2 PRIMA1 PRSS56 RASGEF1C RLBP1 SLC35F1 SOX10 TMEM178B VAX2

Column: EMS193945-supplement-Table_S1.xlsx-Neural_top50-gene_name_4
Genes (10): DCT FCRLA MCHR1 MLANA SLC24A5 SLC45A2 SNCB TRPM1 TYR TYRP1

Column: EMS193945-supplement-Table_S1.xlsx-Epithelial_top50-gene_name
Genes (47): AGR3 APOBEC3A C19orf33 CBLC CLDN4 CLDN6 CLDN7 CLIC3 COX4I2 DSC2 DSC3 ELF3 ELF5 EVPL FAM3D GABRP GRHL3 IGFL2 IL36RN KRT13 KRT17 KRT4 KRT5 KRT7 KRTDAP LYPD3 MAB21L4 MAL2 NECTIN4 PRR15L RAB25 RHOV S100A14 SCEL SERPINB2 SFN SPRR1B SPRR2F SPRR3 TACSTD2 TMPRSS11E UPK1A UPK2 UPK3B VGLL1 XAGE2 ZNF750

Column: EMS193945-supplement-Table_S1.xlsx-Epithelial_top50-gene_name_1
Genes (42): C1orf210 CAPNS2 CFAP57 CLDN6 CLDN8 COL17A1 FAT2 FOXN1 GJB2 GJB5 GJB6 HOXA1 IL18 IRX4 KDF1 KLRG2 KREMEN2 KRT15 KRT17 KRT5 LARGE2 MUC15 OVOL2 PKP3 RASSF10 RASSF6 S100A14 SCNN1B SERPINB13 SERPINB7 TFAP2B TP53AIP1 TP63 WFDC5 WNT10A WNT10B WNT3 WNT3A WNT6 WNT7A WNT7B ZP4

Column: EMS193945-supplement-Table_S1.xlsx-Epithelial_top50-gene_name_2
Genes (40): ABCB5 BHLHA9 CFAP57 COL17A1 CYP26A1 DLX2 EML6 EMX1 FAT2 FERMT1 FOXN1 HOXC12 HOXC13 KDF1 KRT14 MUC15 OTX1 OVOL2 SERPINB13 SERPINB5 SERPINB7 SLC6A17 SLCO2A1 SOST SP8 SRY TFAP2B TP53AIP1 TP63 TP73 TRIM29 VIT WFDC5 WNT10A WNT10B WNT3 WNT6 WNT7A WNT7B ZP4

Column: EMS193945-supplement-Table_S1.xlsx-Endothelial_top50-gene_name
Genes (42): ACE ADGRF5 ADGRL4 ADORA2A BCL6B BTNL9 CD93 CDH5 CLDN5 CRIPTO DLL4 ECSCR ESAM ESM1 FAM124B FCN3 FLT1 GJA4 GJA5 GPIHBP1 HES5 HMHB1 IL3RA KDR LCN15 LOXHD1 MMRN2 MYCT1 NOTCH4 PECAM1 PODXL PRND PTPRB SLC52A3 SOX17 SOX18 SOX7 SSUH2 TIE1 TNFRSF4 TNFSF10 VIP

Column: EMS193945-supplement-Table_S1.xlsx-Endothelial_top50-gene_name_1
Genes (48): A2M ADGRF5 ADGRL4 APLN APLNR CAV1 CAVIN2 CD93 CDH5 CETP CLDN5 DIPK2B ECSCR EMCN ENTPD1 EPAS1 ESAM FABP4 FAM167B FLT1 GIMAP7 ICAM2 IL33 IL3RA KANK3 KDR MMRN2 MYCT1 NOSTRIN NPR1 OIT3 PCDH12 PECAM1 PLVAP PLXND1 PODXL PTPRB RASGRP3 ROBO4 SELE SOX17 SOX18 SOX7 TCIM TIE1 TM4SF18 VAMP5 VWF

Column: EMS193945-supplement-Table_S1.xlsx-Endothelial_top50-gene_name_2
Genes (14): ACKR5 CCL14 CCL21 DDO GIMAP5 IL7 MMRN1 NTS OMG STAB2 TFF3 THEM5 TMEM140 ZP2

Column: EMS193945-supplement-Table_S1.xlsx-Immune_top50-gene_name
Genes (38): ACY3 CCR2 CCR6 CCR7 CCR9 CD3D CD3E CD3G CD69 COL4A4 CTSW CXCR3 CXCR5 GZMB IL2RG IL4I1 IL7R KLRB1 KLRC1 KRT86 LAIR2 LCK LILRA4 LTA NCR3 PRSS2 PTH2 PTPN22 PTPRCAP RAB37 RORC SASH3 SIT1 SLA2 STAP1 TRAT1 XCL1 XCL2

Column: EMS193945-supplement-Table_S1.xlsx-Immune_top50-gene_name_1
Genes (16): CEACAM4 CEACAM6 CTSG DEFA3 DEFA4 ELANE EPX KRTAP4-11 MS4A3 PI3 PRG2 PRSS57 PRTN3 RNASE2 RNASE3 SERPINB10

Column: EMS193945-supplement-Table_S1.xlsx-Immune_top50-gene_name_2
Genes (38): CD244 CD3D CD3G CD40LG CD69 CDHR1 CRTAM CST7 CTSW CXCR3 FASLG GNLY GPR18 GZMA GZMB GZMH GZMK GZMM IFNG IL2RB KLRB1 KLRC1 KLRC2 KLRD1 KRT2 KRT72 NCR1 PRF1 PYHIN1 SH2D1B SLA2 SLAMF6 SLFN12L STAP1 TRAT1 XCL1 XCL2 ZNF683

Column: EMS193945-supplement-Table_S1.xlsx-Immune_top50-gene_name_3
Genes (29): BLK CCL17 CCR7 CD19 CD38 CD79B CFAP73 DNTT GCSAM GPR18 IGLL1 IL7R LCN6 MS4A1 MZB1 NIBAN3 PAX5 PM20D1 POU2AF1 RAG2 RASAL1 RGL4 S1PR4 TCL1A TCL1B TNFRSF13B UMODL1 VPREB1 VPREB3

Column: EMS193945-supplement-Table_S1.xlsx-Immune_top50-gene_name_4
Genes (20): ADGRG3 CAMP CD177 CEACAM6 CEACAM8 CHIT1 CLEC5A DEFA3 FOLR3 HP LCN2 LTF MS4A3 PADI4 PGLYRP1 RAX2 S100A8 SLC5A10 TLR8 VCX

Column: EMS193945-supplement-Table_S1.xlsx-Immune_top50-gene_name_5
Genes (14): CD1C CD1E CD207 CLEC10A CLEC9A FCER1A FLT3 HLA-DQA1 HLA-DQA2 HLA-DQB1 HLA-DRA HLA-DRB5 IDO1 KCNK17

Column: EMS193945-supplement-Table_S1.xlsx-Immune_top50-gene_name_6
Genes (48): ASGR2 BCL2A1 C1orf162 CD37 CD48 CD52 CFD CFP CLEC12A CLEC4E CSTA CTSS CXCL8 EVI2B FCER1G FCGR3A FCN1 FPR1 HCST HLA-DRA IFI30 ITGB2 JAML LCP1 LILRA1 LILRB2 LST1 LYZ MCEMP1 MNDA MS4A6A ORM1 OSM PADI4 PLAC8 RBP7 RETN RNASE2 RNASE6 S100A12 S100A8 S100A9 S100P SELL SRGN STXBP2 TYROBP VNN2

Column: EMS193945-supplement-Table_S1.xlsx-Immune_top50-gene_name_7
Genes (50): ADAP2 AGR2 C1QA C1QB C1QC C2 CCL3 CCL3L1 CCL4 CCL4L2 CD14 CD163 CD300A CD36 CD4 CD68 CRYBB1 CSF1R CTSS CXCL8 CYBB FCER1G FCGR1A FOLR2 GPR183 GPR34 HCST HPGDS IGSF6 ITGB2 LAPTM5 LILRB5 LY96 LYVE1 MRC1 MS4A4A MS4A6A MS4A7 NCF4 PLD4 RETN RNASE1 SLCO2B1 SPI1 SRGN STAB1 TIMD4 TREM2 TYROBP VSIG4

Column: EMS193945-supplement-Table_S1.xlsx-Immune_top50-gene_name_8
Genes (20): CD200R1L CLC CPA3 CRISP3 CTSG EPX GCSAML IL33R IL9R MS4A2 PRG2 PRSS57 RAG2 RGS13 RHEX SIGLEC8 SVOPL TPSAB1 TPSB2 UTS2

Column: EMS193945-supplement-Table_S1.xlsx-Immune_top50-gene_name_9
Genes (18): AQP10 BEND2 CLEC1B CXCL5 GP6 GP9 LY6G6F MPIG6B NXF3 PDZK1IP1 PF4 PF4V1 PPBP PTCRA RD3L RGS18 SELP TREML1

Column: EMS193945-supplement-Table_S1.xlsx-Erythrocytic_top50-gene_name
Genes (5): HBB IFIT1B KRT1 RUNDC3A SLC14A1

Column: EMS193945-supplement-Table_S1.xlsx-Erythrocytic_top50-gene_name_1
Genes (25): ACSL6 ALAS2 ARG1 ART4 CA1 CCRL2 CR1L EPB42 GKN2 GYPA HBB HEMGN HEPACAM2 IFIT1B RHAG RHCE RUNDC3A SLC14A1 SLC4A1 SLFN14 SPTA1 TMCC2 TRIM10 TRIM58 TSPO2

Column: EMS193945-supplement-Table_S1.xlsx-Erythrocytic_top50-gene_name_3
Genes (44): ACKR1 AHSP ALAS2 CTSE DMTN EPB42 GATA1 GDF15 GFI1B GRAP2 GYPA GYPB GYPE HBE1 HBG1 HBM HBQ1 HEMGN ICAM4 IL40 KEL KLF1 LYL1 MT1E MT1F MT1G MT1M MYT1 NFE2 NT5DC4 PKLR PLEK2 RHAG RHCE SLC39A8 SLC4A1 SMIM1 SMIM5 SPTA1 ST6GALNAC1 TAL1 TESC TMOD1 TUBB1

Column: EMS193945-supplement-Table_S2.xlsx-DEGs-Digital
Genes (436): ABCC5 ACAD10 ACAN ACAP3 ACTG1 ADAM23 ADAMTS10 ADAMTS7 ADCY6 AGAP1 AGAP3 AGO4 AIF1L AKAP8L AKR1A1 AMOTL2 ANKRD10 ANKRD13D ANKRD52 ANTKMT AP1G2 APBB2 APP ARFGAP3 ARHGEF17 ARHGEF40 ARNT2 ASAP2 ATF4 ATF6B ATOH8 ATP5MC2 ATP6V0A2 ATP6V1G1 ATP8B2 AUTS2 BCL2 BMP1 BMPR1B BNIP3 BOC BRD3 BTBD3 C1QL1 C1QTNF3 CADM4 CAPN6 CARMIL1 CBARP CCDC107 CCDC88A CCN2 CCNL2 CD63 CDC42EP5 CDKN1C CDON CDV3 CHAD CHPF CHRDL1 CHST11 CIC CIRBP CLCN5 CLIP2 CLK1 CMYA5 CNMD CNOT2 CNPY2 CNTN3 CNTNAP3B COL11A1 COL11A2 COL25A1 COL27A1 COL2A1 COL6A1 COL6A2 COL9A1 COL9A2 COL9A3 COLGALT2 COMMD6 CPE CREB5 CRIP2 CSAD CSNK2B CSPG4 CTHRC1 CUL1 CYBC1 CYP26B1 CYP2D6 DCHS1 DCTN2 DDAH1 DDIT4 DDX3X DHRS3 DLG3 DLK1 DMAP1 DNAJC4 DNM1 DOCK4 EBF3 ECRG4 EEF2 EFEMP1 EGLN1 EIF1B EMP3 ENO1 ENPP1 ENPP2 EPB41L2 EPHB3 EPYC ERG ERMP1 EVL EXD3 FAAH FAM162A FAM193B FAM219B FANCL FARP1 FAT1 FBN3 FBRSL1 FBXO42 FGFR2 FGFR3 FGFRL1 FIBIN FIZ1 FKBP10 FLI1 FLNB FMNL2 FNBP1L FOXC1 FOXP2 FOXP4 FSD1 FSTL1 FZD2 FZD9 GADD45B GAL3ST1 GAPDH GCNT1 GLG1 GMDS GNG10 GOLGA6L9 GOLGA8A GOLGA8B GOLGB1 GOLPH3 GPC2 GPI GPR176 GPSM1 GRAMD1A GRK2 GTF2I H1-0 H6PD HABP2 HEATR5B HEXB HFM1 HIF3A HIP1 HNRNPH1 HOOK3 HSPA1A ID1 ID3 IFNGR2 IGF2BP2 IL11RA ILF3 INHBA INPPL1 INTS11 IRX1 IRX2 ISG15 ISYNA1 ITGAV KCNQ5 KDM3A KDM4B KDM6B KIAA1549 KLHDC8B LARP1 LDHA LDHB LEPROT LGR4 LHFPL6 LITAF LMCD1 LOXL2 LOXL3 LPAR2 LRIG1 LRIG3 LRP5 LRRC38 LRRC75A LTBP1 LTBP4 LUC7L LUC7L3 LYG1 MAGED1 MAP2 MATCAP1 MATN4 MECOM MED8 MEGF8 MEST METTL9 MGAT5 MIA MICAL1 MINK1 MLLT1 MMP16 MMP2 MRC2 MUTYH MXRA8 MYG1 MYRF NAALADL1 NACA NANOS3 NDRG2 NEDD4 NFATC1 NISCH NLGN2 NMD3 NOG NOL8 NOTCH1 NPR2 NPR3 NREP NUMA1 NXF1 OAF OBSL1 OSBPL2 OSBPL7 P3H3 PACS2 PAFAH1B1 PAM PANK1 PARP16 PARP6 PCBP4 PCDH10 PCGF2 PCSK4 PDGFRB PDLIM5 PDPN PEG10 PEG3 PFKP PGK1 PHLDB1 PIEZO2 PIGL PKM PLCE1 PLD3 PLEKHH2 PLOD1 PLOD3 PLXNB1 PMP22 PNISR PNKD PODXL2 POFUT2 PPIP5K2 PPM1K PPP3CB PRDM16 PRELP PRICKLE1 PRKCA PRKCD PRR7 PSD2 PTBP2 PTCH1 PTH1R PTN PYGL QKI RAB34 RAB5B RARG RASGEF1B RBM39 RCN2 RFLNA RGS3 RHOBTB3 RNF217 ROBO1 ROR2 RRBP1 RTL8C RUBCN RXRA RXRB SAMD11 SBF1 SCARB1 SCRG1 SEC31A SEMA3D SERPINE2 SF3B1 SFMBT2 SFPQ SGIP1 SHKBP1 SLC10A7 SLC16A3 SLC22A17 SLC25A29 SLC25A36 SLC2A1 SLC38A6 SLC39A7 SLC4A3 SLPI SMAD5 SNAI1 SND1 SNX22 SORBS1 SORBS2 SOX4 SOX5 SOX6 SOX8 SOX9 SPAG9 SPEG SPOCK3 SPSB4 SRGAP2 SRRM2 SSR3 ST13 STAT6 STK26 SUGCT SULF1 SUPT20H SYVN1 TCF12 TCF7L1 TCF7L2 TDRD3 TESK2 TGFB2 TGFBI THBS1 TIA1 TIAM1 TIMP2 TMED10 TMED3 TMEM167A TMEM243 TMEM259 TMEM98 TMPRSS5 TNFRSF25 TNS2 TPI1 TRIM41 TRIR TRO TRPS1 TSC22D1 TTC14 TTC17 TTC3 TTLL7 TTYH1 UBQLN1 UFC1 VASN VCAN VEGFA WDR1 WDR13 WDR6 WFDC2 WIPF1 WSB1 WWP2 YIPF3 ZCCHC9 ZDHHC9 ZFAND5 ZFTA ZKSCAN1 ZMIZ1 ZNF316 ZNF428 ZNF521 ZNF529 ZNF692 ZNF76 ZNF83 ZSWIM7

Column: EMS193945-supplement-Table_S2.xlsx-DEGs-Interdigital
Genes (417): AAMDC AAMP ACTG1 ACVR1B ADAMTS1 ADAMTS3 ADAMTSL1 ADH5 AFG3L2 AIRIM ALDH1A2 ALDH7A1 ANKFY1 ANKRD39 ANKRD9 AP2M1 APOC1 ARL6IP4 ASB9 ASXL3 ATAD2 ATG2A ATL3 ATP11B ATP5F1D ATP5MF ATP6V1G1 BAG6 BEX4 BIRC5 BLOC1S1 BMP2 BMP7 BRD8 BTBD9 BTN2A1 C11orf58 C1R C1RL C1orf122 C21orf58 CA10 CABLES2 CALM1 CALM2 CBL CCDC14 CCDC80 CD24 CD248 CD63 CD99 CDC25A CDC6 CDCA3 CDCA8 CDIN1 CDKL3 CDKN2D CENPU CENPW CEP152 CEP70 CERS2 CFAP300 CFI CHCHD2 CHST10 CIAO2B CIPC CISD3 CLDN11 CLEC16A CLEC2D CLIC1 COL5A1 COLEC12 COMMD4 COX7A2 CPAP CRABP1 CREB5 CREBZF CSRP2 CSTF2T CTCF CTSC CTSF CUTA CXCL12 CYREN CYTH1 CYTL1 DCBLD2 DDAH2 DDX17 DDX25 DECR1 DECR2 DEPP1 DLK2 DNAJC14 DRAP1 DTD1 DUSP26 EBF1 EBF3 ECI1 EEF2KMT EFEMP2 EGFL7 EIF3J EIF4E3 ELL2 EMC9 ENTPD4 ENY2 EPB41L1 EPB41L2 EPS8 ERH EVA1B EVL FABP5 FAM43B FANCA FANCI FAT4 FBLN1 FBN1 FBN2 FBXO11 FCER1G FGF11 FGF18 FHL1 FLAD1 FLRT2 FLT4 FMOD FSTL1 FTH1 FUS FZD7 GABBR1 GAMT GDF5 GDF6 GDPD3 GGT7 GLI1 GLIPR2 GMFB GNAS GNB3 GOT1 GPAA1 GPC4 GPR162 GTF3C1 H1-10 H2AJ H2AZ1 HADHB HBE1 HHIP HIBCH HIC1 HJURP HLCS HMGA1 HMGA2 HMGB2 HMGN2 HMGN3 HNRNPA2B1 HNRNPDL HNRNPU HOXD10 HOXD11 HOXD13 HOXD9 HSBP1 HUNK HYAL2 IFITM3 IGFBP4 IGFBP5 IMMP1L INTS2 IRX1 IRX3 ISCU JMJD8 KAT14 KAZALD1 KIF15 KIF20A KIF26A KIN KLHL17 KLHL5 KRT10 LBR LCMT1 LIMCH1 LOXL1 LRCH2 LRR1 LRRC45 LRRC8A LSM6 MAF MARK1 MBD3 MDK MEAF6 MEF2A MEST MGST1 MIB2 MLF2 MMP2 MRGBP MRPL3 MRPL4 MRPS26 MRRF MXD3 MXRA5 MYDGF MYL6 MYL6B NAA38 NAA50 NAGA NASP NCAM1 NDC80 NDN NDNF NEDD8 NEFL NELL1 NFIB NFX1 NID2 NNAT NT5C3B NUF2 NUP62 OGG1 OPLAH ORMDL3 OSR1 PALS1 PARL PCMT1 PCNP PCOLCE PDCD6 PDE6D PDIA3 PEAR1 PEBP1 PHC1 PHGDH PIBF1 PITPNB PLAUR PLPP1 PNKD POLR3K PPDPF PPFIBP2 PPP1R14A PRAC1 PRAC2 PRDX2 PREB PRKAR2B PRSS27 PSENEN PSME2 PSME3 PTMA PTP4A3 PYROXD2 RAB18 RALGPS2 RANBP1 RAPGEF2 RARB RASSF1 RASSF8 RBBP4 RBIS RBM10 RBM4B RBM8A RBP1 RDH10 REEP4 RFLNA RGP1 RND3 RNF175 RNFT1 ROCK1 ROR2 RTF1 S100A10 SAE1 SAFB SCRIB SCRN2 SEC61G SEC63 SELENOW SEMA3B SENP5 SEPTIN6 SEPTIN7 SERF2 SERINC2 SERP2 SESN3 SETD1A SFPQ SH3BGRL3 SHB SIGIRR SIRAL2 SIVA1 SIX1 SKA2 SLC12A2 SLC12A7 SLC29A4 SLC2A10 SLC39A6 SMC4 SMIM20 SMTN SNED1 SNRNP35 SNRNP40 SNRPG SPNS1 SPP1 SRP14 SRSF1 ST8SIA1 STK25 STMN1 SULF2 SUMO1 SUN2 TAFA5 TAGLN2 TARDBP TBX18 TBX2 TCF7L2 THAP2 THAP7 TIMM17A TLE5 TMA7 TMED7 TMEM200C TMSB10 TMTC1 TNFRSF1A TP53I13 TPGS2 TPM1 TPST1 TRIR TSC2 TSPAN3 TTC21B TUBA1B TUBB TWIST2 TYMS UBB UBE2C UBE2M UBE2S UBR2 UCK1 UQCR11 UQCRC2 USP1 VAPB VEGFB VIM VKORC1L1 VPS8 WAPL WASF2 WASF3 WBP4 WDR73 WFIKKN2 YWHAZ ZBED11 ZCCHC24 ZFP36L2 ZNF326 ZNF428 ZNF45 ZNF598 ZNF618 ZNF768 ZWINT

Column: EMS193945-supplement-Table_S2.xlsx-DEGs_disease-Digital_disease_genes_52_genes
Genes (39): ACTG1 ASXL1 BMPR1B BRAF CDKN1C CHD7 COL11A1 COL11A2 COL2A1 COL9A1 COL9A2 COL9A3 DDR2 ENPP1 ERF FANCL FGFR2 FGFR3 FHL1 FLNB GDF5 GLI3 HOXA13 HOXD13 IFT43 INPPL1 MECOM MEGF8 NOG NPR2 OBSL1 PIEZO2 PLOD1 PTH1R RBM10 ROR2 SOX9 TGFB2 WDR19

Column: EMS193945-supplement-Table_S2.xlsx-DEGs_disease-Interdigital_disease_genes_33_genes
Genes (29): ACTG1 ASXL1 ASXL3 BMP2 CBL CDC6 CEP152 COL11A2 CPAP FANCA FANCI FBLN1 FBN1 FGFR2 FHL1 FLNA GDF5 GLI3 HOXA13 HOXD13 INPPL1 KIF22 MECOM MKKS PTH1R RBM10 ROR2 SMARCA4 UBE2T

Column: EMS193945-supplement-Table_S2.xlsx-DEGs_disease-DistalMes_disease_genes_103_genes
Genes (91): ACOX1 ACTB ARID1B ASCC1 BBS2 BBS4 BBS7 BMP4 BRAF BRIP1 BUB1B CASK CC2D2A CDT1 CEP152 CHD7 CHST3 CREBBP CRIPT DDR2 DLX5 DPF2 DVL1 DVL3 DYM EBP FAM111A FANCA FANCD2 FANCI FGF10 GJA1 GLI3 HOXA13 HOXD13 IFT122 IGF1R KIF22 KMT2E MAB21L2 MAFB MAP3K7 MECOM MYCN NCAPD2 NCAPD3 NPHP3 NRAS ORC1 ORC6 PCNT PCYT1A PGAP2 PIK3CA PIK3R2 PLK4 POLE PRMT7 PRPS1 PTPN11 RAD21 RAD51C RIT1 RPGRIP1L SATB2 SHOC2 SLC22A5 SMAD3 SMARCA4 SMC1A SMC3 SMS TBX1 TBX3 TELO2 TFAP2A TFAP2B TGDS TGFB1 TKT TMEM67 TONSL TPM2 TRIM32 TRPV4 TTC8 TWIST1 UBE2T VPS33B ZC4H2 ZIC3

Column: EMS193945-supplement-Table_S3.xlsx-Sheet1-Unnamed_0
Genes (9): BMP4 COL11A2 DLX5 FGFR3 MYCN NOG PTH1R SOX9 TWIST1

Column: EMS193945-supplement-Table_S4.xlsx-LPM_TFs-new_celltype
Genes (424): AHDC1 AHR ALX3 ALX4 AR ARID3A ARNT2 ASCL1 ATF1 ATF2 ATF3 ATF4 BACH1 BACH2 BARX1 BATF3 BCL6 BCLAF1 BMAL1 BPTF BRCA1 BRF1 CEBPA CEBPB CEBPD CHD1 CHURC1 CLOCK CREB1 CREB3L1 CREB3L2 CREM CTCF DBP DBX2 DDIT3 DLX1 DLX2 DLX3 DLX5 DLX6 DPF2 E2F1 E2F2 E2F3 E2F4 E2F5 E2F6 E2F7 E2F8 EBF1 EGR1 EGR4 ELF1 ELF2 ELF3 ELF4 ELK1 ELK4 EN1 EP300 ERF ERG ESRRA ETS1 ETS2 ETV2 ETV3 ETV4 ETV6 FEV FLI1 FOS FOSB FOSL1 FOSL2 FOXA2 FOXA3 FOXC1 FOXD1 FOXD2 FOXF1 FOXF2 FOXJ1 FOXK2 FOXL1 FOXM1 FOXN4 FOXO1 FOXO3 FOXO4 FOXP1 FOXP2 GABPA GABPB1 GATA2 GATA3 GATA4 GATA5 GATA6 GMEB2 GTF2F1 GTF2IRD1 GTF3A HAND1 HELT HES7 HIC1 HLTF HMBOX1 HMGA2 HNF1B HNF4G HOXA1 HOXA11 HOXA13 HOXA2 HOXA3 HOXA7 HOXA9 HOXB13 HOXB2 HOXB7 HOXC13 HOXD1 HOXD10 HOXD3 HOXD8 HOXD9 HSF1 IKZF1 IKZF2 IKZF5 ILF2 IRF1 IRF3 IRF4 IRF6 IRF7 IRF8 IRF9 ISL1 JUN JUNB JUND KLF10 KLF12 KLF13 KLF14 KLF4 KLF6 KLF7 KLF9 LARP1 LEF1 LHX2 LHX6 MAF MAFB MAFF MAFG MAFK MAGED4 MAX MAZ MBNL2 MEF2B MEF2C MEIS3 MITF MIXL1 MLX MNT MSX1 MSX2 MTF1 MTF2 MXD3 MXI1 MYB MYBL1 MYC MYCN MYF5 MYF6 MYOD1 MYOG MZF1 NCOA1 NEUROD2 NFATC1 NFATC2 NFE2 NFE2L1 NFE2L3 NFIA NFIB NFIC NFIX NFKB1 NFYB NFYC NHLH1 NKX2-5 NKX3-2 NKX6-1 NR2F1 NR2F2 NR2F6 NR3C1 NRL ONECUT2 OTUD4 OTX1 PAX5 PAX7 PBX1 PBX3 PBX4 PDLIM5 PHOX2A PITX1 PITX3 PLAG1 PLAGL1 PLAGL2 PML POU1F1 POU2F1 POU3F1 POU3F2 POU3F4 PPARD PPARG PRDM10 PRDM6 PRRX1 PRRX2 PURA RARA RARB RARG REL RELA RELB RFX1 RFX2 RFX3 RFX4 RFX7 RFXAP RUNX1 RUNX2 RUNX3 RXRA RXRB RXRG SALL3 SATB2 SHOX2 SIN3A SIRT6 SMAD1 SMAD3 SMAD6 SNAPC4 SOX13 SOX15 SOX21 SOX3 SOX4 SOX5 SOX6 SOX7 SOX8 SOX9 SP1 SP2 SP3 SP6 SP7 SP9 SPI1 SPIB SREBF1 SREBF2 SRY STAT1 STAT2 STAT3 STAT4 STAT5A STAT6 TAF6 TAL1 TAL2 TBP TBX15 TBX19 TBX21 TBX4 TBX5 TCF3 TCF7L1 TCF7L2 TEAD4 TFAP2A TFAP2C TFDP1 TFEB TFEC THAP12 THRA THRB TP53 TP73 UBP1 USF1 USF2 VDR VENTX VEZF1 VPS72 WT1 XBP1 YBX1 YY1 ZBTB10 ZBTB11 ZBTB14 ZBTB17 ZBTB21 ZBTB35 ZBTB5 ZBTB7A ZEB1 ZFHX2 ZFP41 ZFP42 ZIC3 ZIC5 ZNF101 ZNF107 ZNF114 ZNF132 ZNF133 ZNF148 ZNF17 ZNF180 ZNF197 ZNF214 ZNF222 ZNF223 ZNF23 ZNF233 ZNF24 ZNF264 ZNF286A ZNF300 ZNF320 ZNF329 ZNF333 ZNF337 ZNF341 ZNF343 ZNF345 ZNF354C ZNF37A ZNF382 ZNF384 ZNF407 ZNF408 ZNF418 ZNF425 ZNF426 ZNF43 ZNF444 ZNF460 ZNF468 ZNF513 ZNF516 ZNF527 ZNF543 ZNF544 ZNF555 ZNF556 ZNF566 ZNF571 ZNF574 ZNF576 ZNF580 ZNF583 ZNF595 ZNF610 ZNF624 ZNF641 ZNF665 ZNF669 ZNF672 ZNF675 ZNF676 ZNF678 ZNF69 ZNF696 ZNF70 ZNF726 ZNF729 ZNF730 ZNF740 ZNF749 ZNF76 ZNF766 ZNF770 ZNF778 ZNF786 ZNF808 ZNF814 ZNF93 ZNF98 ZSCAN16 ZSCAN29 ZSCAN31 ZSCAN4 ZXDC

Column: EMS193945-supplement-Table_S4.xlsx-SkM_TFs-new_celltype
Genes (415): ABL1 ADNP ALX1 AR ARID3A ARID5B ARNT2 ARX ATF1 ATF3 ATF4 ATF5 ATF7 BACH1 BACH2 BARX2 BATF3 BCL11A BCL6 BCLAF1 BHLHE40 BHLHE41 BMAL2 BNC1 BPTF BRCA1 CEBPA CEBPB CEBPD CEBPG CEBPZ CHD1 CHURC1 CLOCK CREB1 CREB3L2 CUX1 CUX2 DBP DBX1 DBX2 DDIT3 DLX2 DLX3 DMRT1 E2F1 E2F2 E2F3 E2F4 E2F6 E2F7 E2F8 EGR1 EGR2 EGR3 ELF1 ELF2 ELF4 ELK1 ELK3 ELK4 EMX2 EN1 EN2 EP300 ERF ERG ESRRA ETS1 ETS2 ETV1 ETV2 ETV3 ETV4 ETV5 ETV6 FLI1 FOS FOSB FOSL2 FOXA2 FOXA3 FOXC1 FOXC2 FOXF2 FOXG1 FOXJ1 FOXJ2 FOXJ3 FOXM1 FOXO1 FOXO3 FOXP1 FOXP2 FOXP4 GABPA GABPB1 GATA2 GATA3 GATA5 GATA6 GATAD1 GBX2 GFI1B GLI3 GLIS1 GTF2B GTF2IRD1 HAND1 HAND2 HDX HES6 HES7 HIC1 HIVEP1 HLTF HMBOX1 HMGA1 HMGA2 HMGXB3 HOXA1 HOXA10 HOXA11 HOXA13 HOXA2 HOXA9 HOXB13 HOXB2 HOXB3 HOXB7 HOXC11 HOXC4 HOXC8 HOXC9 HOXD10 HOXD12 HOXD9 HSF1 IKZF2 ILF2 ILF3 ING4 IRF1 IRF3 IRF4 IRF7 IRF8 IRF9 IRX4 ISL1 ISL2 JDP2 JUN JUNB JUND KLF10 KLF12 KLF13 KLF14 KLF3 KLF4 KLF5 KLF6 KLF7 KLF8 LEF1 MAF MAFB MAFF MAFG MAFK MAX MEF2A MEF2B MEF2C MEF2D MEIS1 MEIS3 MSANTD3 MSX1 MSX2 MTF1 MTF2 MXD1 MXD3 MXD4 MXI1 MYB MYBL1 MYC MYCN MYF6 MYOD1 MYOG MZF1 NFATC1 NFATC2 NFATC4 NFE2 NFE2L1 NFE2L2 NFIA NFIB NFIC NFKB2 NFYA NFYC NHLH1 NKX2-4 NKX3-1 NKX3-2 NKX6-2 NMRAL1 NR1H3 NR2C1 NR2C2 NR2F1 NR2F2 NR3C1 ONECUT2 OSR2 OTUD4 PAX7 PAX8 PAX9 PBX1 PBX3 PBX4 PITX1 PITX2 PITX3 PKNOX2 PLAG1 PML POU2F1 POU2F2 POU3F1 POU3F2 POU4F1 PRDM1 PRDM6 PRRX2 PURA RARA RARB RARG RBAK RBPJ REL RELA RELB RFX2 RFX3 RFX5 RFXAP RUNX2 RUNX3 RXRA RXRG SALL2 SALL4 SCAND1 SETDB1 SHOX SIN3A SIRT6 SIX2 SKI SMAD1 SMAD3 SMAD4 SMAD9 SOX11 SOX15 SOX17 SOX18 SOX4 SOX5 SOX6 SOX8 SOX9 SP1 SP2 SP4 SPIB SREBF1 SREBF2 SRF STAT1 STAT2 STAT3 STAT5A STAT6 TAF1 TAF6 TAL2 TBP TBX15 TBX18 TBX21 TBX3 TBX5 TCF12 TCF4 TCF7 TCF7L1 TCF7L2 TEAD1 TEAD4 TFAP2B TFAP2E TFAP4 TFDP1 TFE3 THAP1 THRA THRB TP53 TP73 UBP1 UNCX USF1 WRNIP1 WT1 XBP1 YBX1 YY1 ZBTB11 ZBTB14 ZBTB17 ZBTB21 ZBTB24 ZBTB26 ZBTB4 ZBTB5 ZBTB7A ZBTB8A ZEB1 ZFP14 ZFP2 ZFP42 ZFP82 ZFP90 ZIC2 ZKSCAN7 ZNF100 ZNF132 ZNF133 ZNF14 ZNF143 ZNF148 ZNF177 ZNF182 ZNF184 ZNF195 ZNF200 ZNF202 ZNF211 ZNF217 ZNF224 ZNF254 ZNF257 ZNF281 ZNF284 ZNF304 ZNF354C ZNF367 ZNF382 ZNF384 ZNF398 ZNF408 ZNF414 ZNF440 ZNF480 ZNF486 ZNF490 ZNF502 ZNF524 ZNF543 ZNF556 ZNF558 ZNF561 ZNF571 ZNF580 ZNF584 ZNF586 ZNF610 ZNF615 ZNF629 ZNF641 ZNF649 ZNF662 ZNF671 ZNF672 ZNF684 ZNF697 ZNF700 ZNF704 ZNF721 ZNF749 ZNF75D ZNF780B ZNF790 ZNF792 ZNF805 ZNF808 ZNF823 ZNF835 ZNF846 ZNF879 ZNF91 ZSCAN12 ZSCAN22 ZSCAN29 ZXDB
